Gene lists read by software from the paper's tables and supplementary files (Rummagene). Names were converted to human gene symbols, whatever the organism studied; row order is not kept.

Genes (14): COPS2 COPS3 COPS4 COPS5 COPS6 COPS7B COPS8 CUL3 GPS1 HSP90AA1 HSP90AB1 HSPA8 RBX1 STIP1
Column: pone.0090054.pdf-2-Unnamed_1

Paper: PMC3946479
